Source: Rummagene, which extracts columns of genes from supplementary tables. Genes are given as human symbols even where the study used another organism, and not in the table's order.

Genes (103): H2AC15 IRF7 SGO2 B2M SLC4A1 PARD6B DES NR1H3 CORO1B MYLK EEF1A1 KRT14 KRT5 LTBP1 FGB CDKN1C CTSC NOP58 ACAA1 CALD1 OCM ADORA2A ZYX MSLN HBB S100A1 PLN DECR1 CDC42 COL17A1 UBA2 EEF1B2 SIN3A ACTA2 SERPING1 DNAJC7 TTR ORM1 FN1 ALB COL1A2 NDUFA2 TRIM21 CTSD IDI1 FGA S100A4 C2 SYNPO2 CFB PRSS23 SERPINE1 SRGN PAPPA EPHX2 ACTC1 PDE4DIP PDPK1 BAX FBN1 ARHGEF6 SORBS1 ACTN1 C3 GDAP1 CRP SSB SOX2 FOS KRT10 CCNB1 AREG PDLIM7 TAGLN TPM2 FHL1 GNE KRT1 GC COL1A1 TSPAN8 TPM1 KRT20 ISG15 MYL9 PCNA HBG1 HSPA2 CDK6 AMBP FGG APOE CNN1 SYNM PRC1 DIAPH3 MAGEB16 IFIT3 NQO1 ZBTB16 CLU ALDH3A1 FLNA
Column: 12967_2016_Article_809.nxml--Gene_symbol
Caption: immune and inflammatory response, cell cycle, apoptosis and especially cancer-related signaling pathways in Table **2**  Highly identified biological processes and the corresponding genes/proteinsInflammatory response:MCPT2MCPT9EPHX2SERPING1SRGNCell cycle and apoptosisCDK6CCNB1PCNABAXPathways in cancerSERPINE1HSPA2FOS

Genes (10): HSPA2 CCNB1 SERPING1 FOS SRGN CDK6 BAX PCNA SERPINE1 EPHX2
Column: 12967_2016_Article_809.nxml--GO_pathway

Paper: PMC4755000
